Source: Rummagene, which extracts columns of genes from supplementary tables. Genes are given as human symbols even where the study used another organism, and not in the table's order.

Genes (203): CYP2C8, CD44, S100A9, SLC22A12, PRPS1, MYH9, RELA, HIPK3, DARS2, TNFSF11, SLC4A1, NFE2L2, NT5C2, AGL, EN1, VDR, MC5R, TLR2, SRC, SLC22A7, INS, HNF1B, LPA, ABCG2, HTR3A, MMP9, PKD2, F2, PNP, NPHP4, BMP2, PPARGC1B, G6PC3, SLC2A9, SIRT1, G6PC1, GYG1, PTGS1, TIMP1, OPRM1, PTGS2, PIK3CG, NCOA2, MAOA, CR1, APOE, IL17A, SPTB, CSF2, SLC22A6, PDCD1, ARHGAP26, PDZK1, ALB, SLC10A2, ADSL, CRP, CD14, MSMB, NR2C2, PHKA2, IL1R1, PKHD1, LEP, INPP5D, SEC61A1, APP, TEC, ADA, PPARG, PPAT, APRT, MAP3K7, FGA, POMC, PHKB, AMPD1, CXCL2, CARD8, MAPK14, MYD88, CLEC12A, TGFB1, NPHP3, MAPK1, MC3R, NEK3, GDA, EPHA2, NOS2, TRPV4, CALCA, MTNR1B, HLA-B, LDHD, LPL, PC, WDR1, MUC1, SYK, SLC17A1, PRTFDC1, ERCC6, THAP1, KLRG1, FBP1, PLA2G4A, MEFV, SHROOM3, IL6R, STAT3, HP, SLC37A4, SLC17A5, RAPGEF4, CXCL8, RAPGEF3, GCG, MC1R, TNF, GAD1, NCOA3, NOD2, ANK1, GYS1, METTL6, SCARF1, LRP6, CYP2E1, AGK, EPB42, TBX21, SLC16A9, NCOA1, S100A8, TLR5, SLC12A3, IL1RAPL2, PLAA, PRPS1L1, UMOD, PAX2, IL16, APOA1, CCL2, XDH, NGF, IL18, CST3, MMP3, SLC37A1, SLC37A3, P2RX7, CASP1, LIME1, IL37, CST9, CLCNKB, ALDH16A1, HMOX1, DNAJB11, IL1RN, CCDC160, CSF1, NLRP3, RMND1, NPHP1, SLC17A3, GBE1, ADK, SLC6A3, PRPS2, ALDH2, IL6, SLC22A11, IRAK4, MYO9A, PFKM, REN, SLC2A6, HNF1A, PLAU, DGUOK, TERT, GRHPR, PAGR1, CCL20, CARMIL1, HPRT1, GAA, TLR4, AFG2B, IL1B, SLC22A8, EREG, SERPINE1, PTX3, SPTA1, ATIC, ALPK1, TREM1, CTSB, MMP2
Column: Table1.XLSX-Gouty_arthritis-Gene_Symbol
Caption: Click here for additional data file

Genes (15): NOD2, MMP3, UMOD, HLA-B, NLRP3, IL18, CRP, IL6, TNF, IL17A, IL1B, CXCL8, TLR4, SYK, MEFV
Column: Table1.XLSX-PPI_0_4-node1; Table1.XLSX-PPI_0_4-node2
Caption: Click here for additional data file

Genes (10): TNF, IL17A, IL1B, MMP3, SYK, IL6, CXCL8, NLRP3, IL18, TLR4
Column: Table1.XLSX-PPI_0_95-node1; Table1.XLSX-PPI_0_95-node2
Caption: Click here for additional data file

Paper: PMC9465377
